Source: Rummagene, which extracts columns of genes from supplementary tables. Genes are given as human symbols even where the study used another organism, and not in the table's order.

Genes (228): AIM2, ANG, ANK2, APP, APPL2, ARNT, ASNSD1, ATP5ME, AURKA, B3GAT1, BAD, BBC3, BCL2A1, BCOR, BEND3, BIRC6, BMPR1B, BOD1, BOK, BRAF, C1QBP, C5AR1, CACNA1A, CAMK2G, CBX8, CCL11, CCL2, CCL3L3, CCNP, CCP110, CD14, CD40, CELA2A, CHST11, CIRSR, CLEC12B, CLOCK, CNOT3, CRPPA, CWH43, CXCL1, DEFB107B, DNAAF19, DTL, EGLN1, EIF2AK4, EIF3E, EPS15L1, EZR, FBXO22, FFAR3, FOXA3, FZD1, GATA6, GDI2, GHSR, GLG1, GNAO1, GPR173, GPR20, GRB10, GREM1, GRIK3, GRK1, GSK3B, HAMP, HAVCR2, HMGN1, HNRNPU, HOXB2, HSPD1, IFNL1, IGFBP7, IL10, IL37, INHBA, ITGA8, ITGB1, ITPR1, JAK3, KCNE2, KCNK12, KCNQ5, KCNRG, KIDINS220, KIF25, KLF15, KNL1, LGI1, LILRA6, LIPC, MAP2K2, MAP7D3, MAPK3, MECP2, MED25, MET, MGARP, MICALL1, MRPS35, MST1, MT-CO2, MT-ND3, MT1F, MT3, MYOM2, NAB1, NDUFS6, NDUFV3, NEDD4, NFE2L2, NGF, NGRN, NKX6-1, NOD2, NPAS4, NPVF, NPY2R, NR1D1, NRP1, NSDHL, NUP58, NUPR1, OR13J1, PABPC1L, PAX9, PCK1, PCM1, PDP1, PDPK1, PGR, PHACTR4, PHF21A, PIAS1, PITPNM1, PIWIL3, PKD1, PKD2, PKP1, PLAG1, PLXDC1, POLR3B, POU4F1, PPCS, PPEF2, PPM1F, PPP1R42, PPP6R3, PRKCZ, PRMT6, PRR5, PSMB5, PSMD13, PSMD6, PTAFR, RAB6A, RABEP2, RAPGEF1, RB1, RHOBTB1, RHOC, RIPK2, RNASEH2C, RNF4, RPA2, RPL36, RPS25, RRAS, RUNX3, SCGB1A1, SCN1A, SENP1, SFPQ, SHC1, SHH, SIX4, SKOR2, SLC25A27, SLC2A5, SLC2A8, SLC30A2, SLC48A1, SLC4A5, SLC61A1, SMAD2, SNCG, SNTG2, SPATA31A5, SQLE, SRC, SRPX2, STAP1, STAT3, STYX, SYAP1, SYK, TAF6, TAOK3, TCF7L1, TFDP2, THRA, TIMM21, TMSB4X, TNF, TNFSF14, TNN, TPRN, TRIM27, TRIM67, TRPV1, TRPV6, UBE2B, USP47, VIL1, WNT10B, WNT11, WNT3A, WNT7A, WT1, YTHDF2, ZFP36L2, ZFP91, ZGPAT, ZNF219, ZNF502, ZNRF1, ZP4, ZSWIM4
Column: bt-30-1-98-supple2.xlsx-GO_BP-Unnamed_549

Genes (235): ABR, ACADSB, ACE2, ALG9, ANXA1, APLN, AREG, ARFGAP3, ASS1, AURKC, AVPR1A, B4GALT1, B9D2, BAD, BCL11A, BCL3, BFSP1, BIN3, BIRC6, BMP5, BMP7, BMPR2, CACNA1C, CBFB, CCDC14, CCL13, CCL3, CCN1, CCNB2, CD40LG, CDC14B, CDHR1, CDKL3, CEP76, CFLAR, CIDEB, CITED1, CNOT4, COLGALT1, CSRNP1, CTSA, CXCL12, CYFIP2, DDO, DEFB104B, DRG1, EIF2AK3, EZR, FAM3A, FANCM, FBXL20, FBXO6, FFAR2, FOXL2, FSCN1, FZD6, GATA1, GDNF, GH1, GHRL, GLI1, GNAQ, GPR3, GPR6, GPS2, GRID2, GSN, GSTM2, GUF1, HEG1, HINT2, HMGA2, HMGCR, HNF4A, HOXA2, HOXB3, ICAM1, IFT140, IFT52, IL12A, IL17RD, IL27RA, IL36A, ILK, INAVA, INO80D, INSM1, ISG20, ITGB2, JKAMP, JPH1, JUN, KAT2A, KLF4, KPNB1, KRT33B, LAT2, LLGL2, LRRC24, MAP4K4, MAT2A, MEF2C, METTL3, MFGE8, MOGAT2, MSTN, MT-CO3, MT-ND4, MT1G, MTF1, MYADM, MYBPC3, MYLK3, NAB2, NCOR1, NENF, NEO1, NETO1, NFIB, NFKBIZ, NKD2, NKX3-1, NLGN3, NLRP2B, NME1, NOD2, NR3C1, NSFL1C, NTRK1, NUFIP1, NUP107, NUPR2, OR13C9, PAQR8, PARD6A, PBLD, PCBD1, PEF1, PFKFB2, PFKFB4, PHB1, PKD2, PKHD1, PKLR, PLA2G1B, POLR1A, POU4F2, PPARA, PPARG, PPFIA2, PPP2R5B, PRKAA1, PRKACA, PRLH, PSMB6, PSRC1, PTAFR, PTEN, PTPRC, PTX3, PYM1, RAB1A, RAC1, RAET1G, RANGRF, RAPGEF1, RBM39, RERE, RIF1, RIN3, RND1, RNF5, RPL26, RPS26, RPTOR, RYK, SERPINE1, SFMBT1, SFTPA2, SLC11A1, SLC25A47, SLC25A5, SLC2A9, SLC30A3, SLC4A5, SMAD3, SMC1A, SMPD3, SOCS5, SOX17, SOX7, SPAG6, SRC, SRD5A2, SRF, SRGAP3, ST13, ST6GALNAC4, STC1, STIM1, STK11, TAF1, TAF7, TAF9, TBC1D26, TCF7L2, TFEB, TGFB1, THY1, TLN1, TMA7, TMEM145, TNFSF13, TNR, TOMM70, TRH, TRIM15, TSPY3, UGT1A10, UPF1, UTRN, VASP, VDR, VIM, VPS9D1, WAC, WDR1, WNT16, WNT2B, WNT4, WT1, XBP1, XK, ZMIZ1, ZWILCH
Column: bt-30-1-98-supple2.xlsx-GO_BP-Unnamed_550

Genes (230): ABCE1, ACADS, ACOX1, ACVR1, AKR1D1, ALG13, AMBRA1, AMPD2, ANAPC11, ANK3, ARAF, ARHGEF2, ASCL1, ASS1, ATF3, ATG101, ATP6V1B1, BAX, BCL2L1, BCL6, BCL9L, BEX3, BLZF1, BMP10, BMPR1B, BRAF, CACNA1D, CALM3, CCK, CCL14, CCL3L1, CCNE2, CD36, CD44, CD63, CDC14A, CEACAM1, CEP192, CLEC4D, COXFA4L2, CPAMD8, CTSA, CXCR3, DENND1C, DISC1, EIF4H, FBXO5, FBXW7, FGF20, G3BP2, GCKR, GDF9, GFI1, GGT7, GHR, GLI2, GNAS, GOLPH3L, GPS1, GRID2, GRIK4, GRM5, GRN, GRP, GSTP1, GTF2IRD2, GUCA1C, H2AB2, H2AZ1, HMGA1, HOMER1, HOXA7, HOXB4, IDO1, IFIH1, IL12B, ING2, ISL1, ITGB8, JADE1, KARS1, KLHL10, KRAS, KREMEN1, KRT34, LAG3, LAMTOR4, LAX1, LILRA5, LLGL1, LMOD2, LONP1, LTF, MAGED1, MAP3K4, MAP3K7, MAPK8, MARF1, MCF2, MED1, MFRP, MICALL2, MMP25, MRPS17, MSN, MT-CYB, MT-ND5, MT1H, MUC1, MVP, MYLK, NAA10, NEDD4, NFATC4, NGF, NME2, NOG, NOTCH1, NQO2, NR6A1, NSD1, NT5C1A, NTRK3, NUCKS1, NUP107, NUP155, OGT, OR13C2, OR13D1, OR2Z1, P2RY12, PABPN1, PAF1, PBX1, PCK2, PER2, PFKL, PGF, PIEZO2, PIGG, PLA2G1B, PLA2G5, PLAU, PLCD1, PLS1, POLD4, POM121, POMT2, POT1, PPFIA1, PPP1R9B, PPP3CA, PPP3CC, PRDX6, PRKCB, PSEN1, PSMB7, PSME1, PTEN, PTGIS, PTK6, PTPRC, PTPRN, RAB3B, RAD23A, RCC2, RIPOR2, RNF150, RNF43, RPS27, RPTOR, RRM2, RTN4, RUFY1, S100A7, SERPINB2, SH3GLB1, SHANK3, SLC24A5, SLC25A4, SLC30A4, SLC30A6, SLC38A2, SLC6A4, SLPI, SMAD4, SNAI2, SNTA1, SOCS1, SPINK1, SRF, SRGN, SSH1, STAR, STK4, SYK, TAF9, TBC1D10C, TCP1, TESMIN, TGFB2, TICAM2, TLR2, TLR4, TNFRSF12A, TNFSF12, TNMD, TP53, TRIM5, TRIM59, TRPC1, TRPV4, TSPY4, TTYH1, TXK, UBE2J1, UBL7, UGT1A8, ULBP3, VAMP2, VAMP7, VAV1, VEGFA, VLDLR, WNT5A, WNT9B, XBP1, XK, YWHAG, ZBTB7A
Column: bt-30-1-98-supple2.xlsx-GO_BP-Unnamed_551

Genes (230): ABCC8, ACTG1, ACTN4, ADGRB1, AHI1, AMELX, ANGPTL3, ANKRD53, ANO3, APOBEC3G, APOH, ARHGAP28, ARHGEF7, ARL1, ARL6, ARRB1, ATP6V0B, ATRAID, BAIAP2L1, BAX, BLOC1S1, BMAL1, BRAF, BRCA1, C12orf43, C14orf39, CACNA2D1, CALM1, CARD10, CAV1, CCDC88B, CCL15, CCL2, CCL4, CCM2, CCNB1IP1, CD40, CDC7, CDK10, CDON, CELSR1, CLEC7A, CNOT6, CNTNAP4, COQ6, CPNE6, CTDP1, DBNL, DCAKD, DEFB106B, DENND4B, DHRS3, DNAJC15, EEFSEC, EIF2AK1, EIF3L, ELP4, FAS, FBH1, FBXO4, FBXW7, FOXB1, FOXO4, GAL, GAREM1, GBA1, GDF15, GGT5, GIP, GLI3, GNAT1, GPC3, GPR21, GPR65, GPS2, GPX1, GRB10, GRIK5, GRN, GSK3A, GTF2H2, H2AB1, HADHA, HDAC4, HES5, HMOX1, HOXB5, HPCA, HS2ST1, IFNE, IFT25, IKBKE, IKZF5, IL12RB1, IMPACT, INHBA, INS, ITGA1, ITPKA, KCNB1, KLF9, KRT2, LAIR1, LILRA5, MAP2K1, MAP3K7, MCL1, MDFIC, MET, MFN2, MIA3, MST1R, MSX2, MT-ND4, MT1M, MYB, MYO1C, MYRIP, NBAS, NCK1, NECTIN2, NEDD9, NGF, NGFR, NLGN3, NODAL, NOS1AP, NOTCH2, NTSR1, NUFIP1, NUGGC, OGT, OR1L6, OTUD7B, P3H1, PAK2, PDE5A, PFKM, PGGT1B, PHEX, PHLDB2, PIAS1, PIGZ, PLAUR, PLCG1, PLCH2, PLN, PLXNA1, PPARA, PPP1R10, PPP1R11, PPP3CB, PPP3R1, PRELID1, PRG2, PRKACA, PRKCB, PRKCD, PSEN2, PSME2, PTGS2, PTK6, PTPRN2, PUM1, RAB4A, RAN, RASL11B, RELA, RETSAT, REV3L, RORA, RP1, RPS27A, RPS6KA5, RUBCN, S100A12, SDC1, SEMA4C, SEMA5B, SETD3, SLC12A9, SLC13A5, SLC25A6, SLC30A1, SLC39A5, SLC43A1, SLIT1, SMURF1, SNAP25, SPINK2, SPTA1, SRGAP2C, STATH, TACC1, TAF10, TAOK1, TBL1X, TCL1A, TENM2, TGFB3, TMOD1, TNFSF10, TP73, TRPC3, TSPY8, TYRO3, UBE2R2, UBR5, UGT1A7, USP45, USP50, VAPA, VCAM1, VGF, VNN1, VPS13C, VSIR, VTCN1, WAS, WEE1, WNT2, WT1, WTAP, XRCC5, YWHAG, YWHAH, YY1, ZDHHC9, ZFP36L1, ZNFX1
Column: bt-30-1-98-supple2.xlsx-GO_BP-Unnamed_552

Genes (231): ABCC8, ACOD1, ACTL6B, ADIPOR1, AGPAT5, ALS2, AMH, ANK3, AP3B2, APOBEC3B, APP, ARAF, ARHGAP44, ARHGEF5, ASIC1, ATOH1, ATP6V1B2, AXIN1, BAD, BAIAP3, BAX, BBS2, BCAS3, BID, BIN1, BTG2, BTK, BTNL8, C5AR2, CA2, CACNA2D3, CACNB2, CASQ1, CAV3, CCL16, CCL5, CD40, CDC37L1, CDC45, CEP57, CHMP4C, CLEC4G, CLEC9A, CNTN2, COPS3, CTC1, CTR9, CYP4F2, DEFB105B, DMAC2L, DNAJC1, DRC1, DSCAML1, EIF2AK3, ELOC, FAS, FGF21, FNIP2, GDF10, GET4, GHR, GIPR, GLG1, GLRX2, GNA14, GNG3, GOLGA7, GPX1, GRB2, GRIN1, GRM5, GSK3B, GZF1, HACD3, HADH, HAUS2, HECTD4, HECW2, HES6, HEYL, HIPK2, HORMAD1, HOXA9, HOXB3, HOXB7, HSD3B7, IFT81, IL15, IL1B, IL25, INHBB, IRS2, ITGA3, ITPKB, KCNK13, KIAA0586, KIF7, KMO, KRT3, LAIR2, LAPTM4B, LIME1, LOC102724197, LPIN2, LYN, MAP2K2, MAPK9, MBD3, MCM2, MECP2, MID1, MME, MSN, MT1X, MTNR1B, MUC7, MYBL1, MYC, MYOC, NDRG3, NEFL, NGFR, NIBAN2, NKX6-1, NOS1, NOS3, NOX1, NPM1, NR4A1, NUCB1, NUMBL, NUP153, NUPR1, OAZ3, OR10H5, OR5C1, P3H1, PARP10, PDE3A, PFKP, PHACTR2, PIK3C3, PIM1, PLCB2, PLD1, PLPPR1, PML, POU1F1, POU3F2, PPIP5K1, PPP3CA, PRAMEF22, PRDM1, PRKACB, PRKCE, PRKN, PSMB8, PTEN, PTPRC, RAB5A, RAB7A, RANBP1, RAPGEF1, RELB, RERE, RFC1, RHOJ, RNF112, RNF125, RNF207, ROBO1, ROCK1, RPGR, RPS28, RPS3, RTP4, RUFY1, RWDD1, SAA1, SELENOK, SENP1, SERPING1, SGPL1, SHANK1, SIN3A, SLC17A7, SLC26A11, SLC30A2, SLIT3, SMAD4, SOCS3, SPINT1, SPN, SPTAN1, SREBF1, SSNA1, SST, STAT3, STIL, STMN1, SYK, TAF12, TAF7, TCAF1, TENT5C, TGFBR1, TIGD5, TIMM10B, TMBIM6, TMEM108, TMSB4X, TNFSF9, TRPC5, TRPC6, TUSC3, UBQLN2, UGT1A1, UGT1A6, USP17L2, USP25, VEGFA, VPS4A, WNT1, WNT2, WNT3, XPO5, YBX3, ZFHX2, ZIC3, ZNF830, ZNRF3
Column: bt-30-1-98-supple2.xlsx-GO_BP-Unnamed_553

Genes (230): ABCC11, ACVR2B, AGO1, AGO2, AICDA, ALKBH5, AMIGO1, ANAPC5, ANKRD1, ARRB2, ATAD5, ATP5PF, ATP6V0A1, ATP6V0C, BARD1, BBS4, BCL10, BCL11B, BMP2, BMPR2, BTN1A1, C2CD5, CA2, CACNA1A, CACNB3, CASP8, CASQ2, CCL17, CCL7, CD40LG, CD59, CD74, CDC50A, CDCA8, CDH1, CEACAM6, CEP295, CHRNA10, CLSPN, CNOT7, CUBN, DBF4B, DBNL, DHDDS, DND1, DRAXIN, DYNLL1, EEF2K, EIF2AK2, ELOVL2, FAM3A, FNDC4, FZD4, FZD9, GBP1, GHRL, GHSR, GJA1, GMNN, GNA11, GOLGA2, GPC3, GPR22, GPX4, GRB10, GRIA1, GRIN2A, GSN, GSTM2, HACE1, HBA1, HELZ2, HMX2, HOMER1, HOXA10, HOXB4, HOXB9, ID2, IKBKB, IL18, IL1B, IL2, INS, IQSEC1, ISG15, ITGA4, ITGB1BP1, ITPA, JAK1, KALRN, KAT2A, KCNAB1, KCNK12, KCNN4, KLF15, KRT35, KRT4, KSR2, LAMP1, LATS1, LIF, LRP8, MAGEA2B, MAP3K7, MEF2A, MEF2C, MEFV, MEIKIN, MKI67, MKS1, MMP2, MSX1, MT2A, MT3, MTSS1, MX1, MYBL2, MYD88, MYLK, NECTIN3, NEDD4, NEFH, NEK9, NKD2, NKX3-1, NME1, NOD2, NOTCH1, NPPC, NR4A2, NUP93, OR1K1, PABPC1, PAG1, PAX2, PCDH18, PCNA, PDE8A, PDLIM7, PELO, PERP, PIK3R1, PINX1, PITX3, PLCB3, PLXNA2, PLXNA3, PMAIP1, PNPLA3, POLR2M, POU4F1, PPARD, PPIP5K1, PPP1R11, PPP1R15B, PPP3CB, PPP6C, PRAMEF15, PRDX1, PRKACG, PRLH, PRNP, PSMB9, PTGIS, PTGS2, PTK2, PTPN1, RANBP2, RAP1GDS1, RASSF2, RFC2, RGPD1, RGS9, ROBO2, RPL3, RPS29, RUNX1, S100A8, SAFB2, SAR1B, SCN3B, SELENOK, SERP1, SERPINB3, SFRP1, SH3RF1, SLC25A41, SLC25A5, SLC30A3, SNCA, SNU13, SPP2, SPTAN1, SPTB, SREBF2, STAR, STAT5B, STK39, SUDS3, SYK, TANC1, TBCD, TBXT, TCF21, TERF1, TGM2, THSD4, TIMM13, TMEM176A, TNF, TNIP2, TNRC6C, TP63, TRPV2, TSG101, TSPAN8, TWIST1, UBA52, UBE2D4, UBQLN1, UGT1A5, ULK4, UTP14C, VAMP8, VEGFB, VTN, WDR48, WNT3, WNT5A, YTHDF2
Column: bt-30-1-98-supple2.xlsx-GO_BP-Unnamed_554

Genes (229): AATF, ABL2, ACTN2, AKAP8L, ANGPT1, APBB1, ARF1, ARID4B, ATP6V1C1, ATP7A, AUH, B4GALT1, B4GALT6, BCL6, BMP2, BMP7, BPI, BUB1B, C1orf35, CA9, CABLES1, CACNA1S, CALM3, CAMK2A, CAPRIN2, CARTPT, CASP2, CASR, CBLIF, CCL18, CCL8, CD151, CD36, CD79A, CDA, CDC23, CEACAM1, CEP290, CKAP5, CNOT12, CRLS1, CXCL9, CXCR4, DRGX, EGLN1, EPN1, EXOC1, EXOSC9, FASLG, FZD8, GFI1, GLI2, GLS2, GNAS, GPLD1, GPR12, GPR84, GRIA2, GRID2, GRIN1, GRIN2B, GSTP1, H4C15, HBA2, HDAC4, HERC6, HNF4A, HOXA11, HOXB8, HRH4, HRNR, HSPB8, IL1B, IL1RN, ILK, INSIG2, INSR, ITGB1, IVD, JAK2, JPH1, KCNQ4, KIF13A, KIR2DL4, KLF5, KMT2A, KRT5, LAMTOR1, LARS1, LBP, LCMT1, LIG1, LMOD3, LPA, MAP3K3, MAP6D1, MASTL, MAVS, MEF2C, MFN2, MIB1, MIDN, MMP14, MRAP, MSX2, MT3, MTR, MX2, MYC, MYLK, MYO5A, NBL1, NDRG4, NEFL, NEUROD2, NME2, NODAL, NOP2, NOTCH2, NOTCH3, NPR2, NSG1, NUB1, OGG1, OPN1MW, OR2A5, OR2L13, OXSR1, P2RY13, PAK1, PAX4, PCNT, PDCD4, PGD, PHF6, PHLDA2, PIAS1, PIK3R2, PILRB, PKHD1, PKIA, PLCG1, PLPP1, PNMA3, POU3F1, POU4F2, PPFIA3, PPP1R9A, PPP3CC, PPT1, PRKCE, PRKCH, PRM3, PRR14, PSMB10, PTDSS1, PTK2, PTN, PTPN2, PUM1, RAB27B, RAD1, RAF1, RAN, RAPGEF1, RASIP1, RB1, RFC3, RHBDF1, RHOT2, RNF115, RORA, RPL3L, RPTOR, RRBP1, S100A9, SCD5, SCIN, SEMA3B, SEMA4C, SFRP2, SHH, SHISA7, SIX3, SKAP1, SLC25A42, SLC25A6, SLC30A4, SLC44A4, SLIT2, SMAD7, SNX4, SOS1, SPANXB1, SPATA2, SPOCK1, SPTBN1, STAR, STAT3, STAT6, STING1, SUCO, TAC1, TAL1, TBCE, TEC, TERF2, TFAP2B, TFAP4, TGS1, THAP1, THBS1, TIMM10, TM4SF4, TNFRSF1A, TNMD, TRIP11, TRPC7, TXNDC12, UBB, VEGFC, WDPCP, WNT1, WNT5A, WNT7A, ZBED3, ZC3H12A, ZNF385A, ZSWIM9
Column: bt-30-1-98-supple2.xlsx-GO_BP-Unnamed_555

Genes (227): ACE2, ADAM17, ADAMTS9, AGRN, ANG, APBB1, APOL1, APP, AQR, ARG1, ARL2, ATF4, ATP6V1A, AVPR2, B4GALT5, BANK1, BANP, BATF3, BCR, BLM, BMP5, BMP6, BMPR1A, BPNT2, BRK1, BRSK2, CACNA2D1, CAMSAP3, CASP3, CAV1, CCL1, CCL11, CCL19, CD79B, CDK11A, CER1, CHD7, CHMP7, CIP2A, CNTN6, COXFA4L2, CXCL17, CXXC5, DDX39B, DDX56, DUOX1, DYNLT1, ELOVL4, ELOVL7, ERLEC1, EXOC2, EZR, FGF18, FGF22, FLG2, FN3K, GCG, GDF2, GFRA2, GHITM, GINS4, GIP, GLI3, GNB3, GPC3, GRIA3, GRIK2, GRIN2A, GRIN2B, GRIN2C, GSDMD, GSK3A, GTF2F1, HBB, HNRNPU, HOXC4, HOXD9, IDO1, IL1R1, IL20RB, IL4, INSRR, IP6K1, ITPKA, JUN, KIF14, KLHL42, KRT6A, LATS2, LCK, LCN1, LLGL2, LUZP1, MAGEA2, MAP3K5, MAPKAPK5, MEIS1, METRN, MFN2, MLEC, MLLT6, MMP19, MRPS26, MTNR1B, MUC1, MUS81, MYB, MYCN, MYD88, MYOD1, MZB1, NCK1, NCKIPSD, NCOA1, NDEL1, NDUFA13, NEK3, NENF, NFATC2, NLGN3, NLGN4X, NOP53, NOTCH1, NOTCH4, NPY5R, NR1H4, NR2F1, NUMA1, OLA1, OPA1, OR14A16, OSGIN1, PAK2, PARD3, PAX7, PEAR1, PGAM2, PIK3C2A, PIN1, PKIB, PLA2G1B, PLAA, PLCG2, POU3F2, PPARG, PPP2CA, PPP3R1, PROX1, PRPF18, PTGES, PTGS2, PURA, RAB5C, RAD23B, RANBP2, RAP1A, RASIP1, RECK, RFC4, RHBG, RIPK1, RIPPLY3, RNASEL, RPL4, RPL5, RXRA, S100A12, SEC31B, SFI1, SFMBT1, SFRP4, SGK1, SHISA9, SKI, SLC24A5, SLC9C2, SMURF2, SOX2, SPANXA2, SPTBN2, SRC, SRP14, SSNA1, SSUH2, ST8SIA2, STAU1, SUFU, SYNPO2L, TAL1, TBC1D14, TBL1X, TERT, TFDP1, TGFB1I1, THY1, TIMM9, TMEM165, TMEM38A, TMPRSS5, TNFAIP3, TNFRSF1B, TNFSF14, TP63, TRAF4, TRAF7, TRAK2, TREML1, TRIB2, TRIM63, TRMT112, TRPM1, TRPV4, TRUB2, TSPO, UBASH3B, UBC, UGT1A9, ULBP2, USP50, VPS28, WDR1, WDR35, WNT5A, WNT7A, WNT7B, ZFP36L2, ZFYVE28
Column: bt-30-1-98-supple2.xlsx-GO_BP-Unnamed_556

Genes (224): AARD, AATF, ABLIM1, ACADSB, ACTN4, ACVR1, AKR1C3, AMPD1, AMPD3, APOBEC3G, ARHGAP25, ARHGAP35, ARHGEF2, ARRDC3, ATM, ATP13A1, ATP2B4, ATP6V1E1, AVP, BCL2, BHLHE41, BMI1, BMP10, BMP2, C1QBP, CACNB1, CACNB2, CAMKK1, CAV1, CAV3, CC2D2A, CCDC88A, CCL13, CCL2, CCL20, CCN3, CDA, CDC25C, CDC42, CDK1, CEP63, CFAP263, CHMP5, CIITA, CLIP3, COXFA4, CRADD, CRYL1, DCHS1, DDIT4, DDR1, DNAH11, DNAJC2, ELAPOR1, EMC10, ENTPD6, ERRFI1, FGF17, FGF19, FIG4, GCNT2, GH1, GLUL, GNRH1, GPR17, GREM1, GRIA4, GRIN2D, GRN, GSTM2, GTF2F2, GUCA1B, H1-5, HCK, HES2, HOXA3, HOXC10, HOXC6, HOXD10, IDH1, IFT52, IL19, IL1RN, IL23A, IL6R, INHBB, INIP, IREB2, IRX3, JAG2, JUNB, KLF3, KLHL20, KMO, KRAS, KRT6B, KRT81, LAMP3, LAMTOR2, LARS1, LCP2, LLGL1, LPAR4, LPCAT1, LPCAT2, LPL, LSM7, LZTS2, MAP3K3, MARK1, MCHR1, MCU, MED1, METTL14, MMP9, MRPS11, MSTO1, MTTP, MYADM, MYB, MYF5, MYO1C, MYO3A, MYOG, NAGPA, NCF1, NCK1, NEO1, NFIA, NPHS1, NPTN, NPY, NR2F2, NRROS, NTF3, NTN1, NUP58, OSGIN2, PAK3, PAM16, PANK2, PCDH19, PDGFA, PGF, PGM3, PLA2G1B, PLAG1, POF1B, PPA1, PPP1CA, PPP1R26, PPT1, PRKACA, PRKCB, PRKCQ, PRNP, PSEN1, PSMC1, PTDSS2, PTPN1, RAB20, RAB4B, RAC1, RAD51C, RAP1GDS1, RBL1, RBM4, RFC5, RHNO1, RPL5, RPS19, S100A13, SACK1D, SAR1A, SART3, SCG5, SEMA5B, SETMAR, SFRP4, SFRP5, SHANK3, SLC12A9, SLC7A2, SLIT2, SMO, SMPD3, SNAI2, SOX5, SRC, STAT3, STK11, STX1A, SUMO1, SYK, TAOK2, TBX1, TBXA2R, TCL1B, TERF2, TFDP2, TGFB2, TIA1, TIMM8B, TMEM107, TMF1, TMPRSS11E, TNFRSF11B, TNFSF13, TNR, TPCN1, TRIB3, TRIM21, TRPM8, TSSK4, UBE2D1, ULBP1, USP17L2, USP47, VLDLR, VPS72, WNT10B, WNT2B, XBP1, XK
Column: bt-30-1-98-supple2.xlsx-GO_BP-Unnamed_557

Genes (229): ABCE1, ACVR2A, ADIPOR1, AKIRIN1, ANAPC11, ANGPT1, ANKRD53, ANXA2, APRT, AQP9, ARHGAP35, ARRB1, ASAH1, ASIC2, ATF4, ATP2C1, ATP6V1B1, ATP6V1G2, ATP8B4, ATXN2, B4GALT2, BCL2, BCL2L2, BRSK2, BST1, CACNB3, CAV3, CBFA2T3, CCDC40, CCDC47, CCL14, CCL21, CCL3, CDC42, CDK5RAP3, CDT1, CERS2, CKAP2, CLEC4A, COLEC12, CUL3, CUL4A, DCUN1D5, DET1, DHTKD1, EEF2K, EIF4A3, EPM2AIP1, FGF16, FOXP1, GDI1, GH2, GLT6D1, GNA12, GNG2, GOLGA4, GPR18, GPR21, GRIK2, GUCA2B, HAO2, HDAC2, HOXA5, HOXC11, HOXC8, HOXD13, HRH4, IFNA1, IGSF9, IL12B, IL2, INPPL1, INSIG2, JAK2, JPH2, JUND, KCNE2, KHSRP, KLHL8, KRT1, KRT8, KRT82, L3MBTL2, LATS2, LMNA, LPGAT1, LRP1, LRRC7, MAP4K4, MARK3, MCHR1, MEOX1, MFN1, MICAL1, MNAT1, MORN2, MRPS9, MUC21, MUL1, MVP, MYC, MYF5, MYF6, MYLIP, MYLK2, MYO5A, MYOCD, NCOA1, NDRG4, NDUFA9, NEDD9, NFATC3, NFATC4, NFIB, NHLRC1, NOB1, NPM1, NPPA, NPPB, NPTX1, NRARP, NTRK1, NUMB, NUP54, NUP58, OPRK1, P2RY10, PAX8, PDE2A, PDGFB, PDHA1, PELO, PGAP1, PGM3, PHPT1, PIGX, PIK3CA, PKD1, PLCG1, PLEKHM1, POU3F3, PPARA, PPBP, PPP1CB, PPP1R11, PPP2CA, PRKACB, PRKAG1, PRKCD, PRKCZ, PRR7, PTPN11, PTPN6, RAB11A, RAB24, RAC3, RAD9A, RAPGEF2, RARA, REC8, REG1A, REM1, RFWD3, RIC1, RPL10, RYK, SAA1, SAR1A, SASH3, SAXO6, SCX, SERP1, SFPQ, SFTPD, SGPP1, SIM2, SIRPG, SLC11A1, SLC17A7, SLC25A23, SLC25A24, SLC7A14, SLIT2, SMARCC1, SOD1, SOX9, SRI, SRRT, STAT3, STAT6, STX3, SYT7, TALDO1, TBC1D10B, TBX2, TDG, TESMIN, TFPI, TGFB1, THY1, TIAM1, TINAG, TLR1, TMEM176B, TMEM38A, TNFAIP1, TNFSF11, TNFSF9, TOP2A, TP63, TPK1, TPM1, TPR, TRAK2, TRPM5, TRPV5, TXNDC12, UBE2D2, UCN, UNC80, USP21, VWC2, WNT11, WNT3, WNT9B, YES1, YWHAH, ZSWIM9, ZW10
Column: bt-30-1-98-supple2.xlsx-GO_BP-Unnamed_558

Genes (221): ABCC1, ABR, ACAD8, ACVRL1, AGRN, ANGPT2, ANXA5, APIP, ARID4A, ATM, ATP6V0A1, ATP6V1B2, ATP6V1D, AURKA, BAIAP2L2, BBC3, BCL3, BMPR1B, BUB3, CACNG8, CALR, CBFB, CBL, CCDC88A, CCL15, CCL22, CCL3L1, CCL5, CCNB1IP1, CD74, CDC16, CEP55, CEP70, CFAP20, CHRNA10, CUL1, CUL3, CXCR4, DDR1, DHX38, DOK3, DYNAP, DYNLL1, EIF4A3, FADD, FOXD3, FZD5, GCLC, GDAP1, GEM, GHR, GIT1, GJC2, GNAI2, GORASP2, GPR25, GRAMD1C, GRN, HIP1R, HOXC10, HOXC13, HOXD8, HPGD, IFNA2, IFT57, IL18, IL2RA, IL33, IL36RN, IMPA1, IPO11, IRAK1, IRS1, JPH1, JUN, JUP, KCNJ11, KCNQ5, KRT9, KRTAP26-1, LAMTOR1, LEP, LHX2, LRP8, LRRC7, MAD1L1, MAGI2, MATK, MEOX2, METRNL, MID1, MOS, MSTN, MUL1, MYF6, MYO15A, MYO5A, MYOD1, NDFIP1, NDNF, NEDD4, NEFH, NFATC4, NFIB, NFKB1, NMRK2, NOG, NOX1, NPPB, NPPC, NPTX2, NRP1, NTRK2, NUMA1, OPRM1, OR1D4, OR2A7, P2RY12, PCBP2, PDGFRA, PDHA2, PGR, PIK3R1, PKP1, PLA2G2F, PLAAT2, PLK1, PLPP3, POM121, POR, POU3F4, PPHLN1, PPP2R1A, PRDX2, PRKAR1A, PRKCG, PRKDC, PRRX1, PSMC2, PTPN11, PTPN2, RAB1B, RACGAP1, RAD17, RAET1G, RANBP6, RANGRF, REG1A, RGCC, RHAG, RHOA, RNF148, RNF31, ROCK2, RORA, RPL11, RPL7, S100A7, SASH3, SCARF1, SCCPDH, SEC61A1, SERPINF2, SFN, SFRP1, SIX1, SLC1A2, SLC25A12, SLC39A7, SLC9A9, SMO, SMPD3, SNX10, SOS1, SOX11, SOX6, SPINK14, SPINK6, SPIRE1, SRF, SRSF6, ST6GALNAC5, STK10, STK24, STK39, STRN3, STX4, STYXL1, SUPT6H, TBX5, TBXAS1, TEX19, TGFB1, TGFB2, TIAM1, TIMP3, TLR2, TMEM106B, TMEM108, TMEM204, TNFAIP3, TNFRSF14, TPR, TRPC3, TRPV4, TTK, TYRO3, UBE2D3, UBQLN1, UGT1A4, UTRN, UXS1, VAMP8, VEGFA, WEE2, WNT5A, WT1, XYLB, ZAP70, ZFHX2, ZFHX3
Column: bt-30-1-98-supple2.xlsx-GO_BP-Unnamed_559

Genes (229): ABCB11, ACVR2B, AGFG1, ALKAL2, AMN, ANKRD1, ANO2, ANOS1, AR, ARF1, ARG1, ARL2, ART1, ASB4, ATG16L1, ATP1A1, AURKB, BCL2, BCL6, BCR, BMF, BRAF, BRIP1, BST2, C1QBP, C2CD3, CACNG7, CALB1, CAMK4, CAPN2, CATSPERG, CAV1, CCL16, CCL23, CCL4, CCN6, CDC23, CDC42, CDK1, CEACAM1, CHID1, CHORDC1, CITED1, CLN6, COPG2, CWH43, CXCL17, CXCR4, CXCR5, DBNL, DHX33, DKKL1, DLL4, DNAJC11, DOCK10, DPH5, DSN1, ERBIN, FBXW7, FHOD3, GALR2, GCLC, GDAP2, GDF1, GFI1, GLI1, GNRH1, GP1BA, GPER1, GPR26, GRIK5, GRIPAP1, GRN, GSK3B, GUSB, HAND1, HCLS1, HGF, HMGA2, HOPX, HOXD13, HOXD3, HOXD9, HSP90B1, IFNA4, IL17RB, IL23A, IL4, ILK, IMPA2, IRAK4, IRX3, ITGA6, KDM5A, KIF26B, KPNA1, KRT13, KRT83, LEF1, LGALS3, LIN28A, LRP8, LRRC52, LTF, MAD2L1, MARK4, MECR, MFGE8, MIF, MRE11, MRPL17, MYH14, MYLIP, MYO1C, MYO5B, MYO6, MYOG, NDUFA13, NEDD4, NEFL, NFIB, NFKB2, NGF, NHERF1, NLGN2, NOP53, NOX1, NPAS4, NPPC, NPR1, NR4A3, NTRK3, NUP98, ODF2, ONECUT2, OR2B8, PDE3A, PDE8B, PDZD4, PELP1, PI3, PIGA, PIK3R2, PINK1, PLK1, PLN, PLS1, PLXNB3, POLE, POU1F1, PPARG, PPP2R1A, PPP4R4, PRKAR1B, PROK1, PROK2, PRSS8, PSMC3, QSOX1, RAB11A, RAB7A, RAD21, RAP2C, REG1B, RGCC, RIPK2, RNF40, RPL12, RPL7A, RSPO3, RTN4R, S100A8, SEH1L, SEMA3B, SETD2, SF1, SHH, SIGLEC15, SIRT7, SKI, SLC11A2, SLC25A4, SLC2A8, SLC39A10, SLC67A1, SLCO4C1, SLK, SNAI1, SNCA, SOCS1, SOX17, SPARC, SPAST, SPINK4, SSH1, STX4, STXBP1, STYX, TBXA2R, TDG, TENM3, TFPI, TGFB1I1, TGFB3, THEMIS, TIMM22, TLR3, TMEM14A, TNKS, TNP1, TOLLIP, TRPC5, TRPC6, TUBA4A, UBB, UBE2N, UBQLN2, UGT1A1, URI1, USP17L2, VIL1, VIP, VPS11, WDR70, XPA, XYLB, ZBTB16, ZDHHC2, ZPR1
Column: bt-30-1-98-supple2.xlsx-GO_BP-Unnamed_560

Genes (220): ABR, ACOX2, ACTN2, ADAM15, ADAMDEC1, AGGF1, AKAP8L, ALKAL2, ANGPTL4, ANXA1, APC, AREG, ARL3, ARRB2, ART3, ASS1, ATF4, ATOX1, ATP1A1, ATP6AP1, BARD1, BCL2L1, BDKRB1, BECN1, BEST1, BST2, C4BPB, CALB2, CAND1, CANX, CAV3, CCK, CCL1, CCL17, CCL24, CCL5, CCNI2, CCS, CD2, CD81, CDK11B, CDT1, CHD7, CIDEB, COA5, CPZ, CSRP3, CXCL9, CXCR4, CYTH4, DET1, DLL1, DMAC2, DROSHA, EIF3A, ENY2, EXOSC4, EZR, FADD, FBXO31, GCLM, GCNT4, GDNF, GPC1, GPR20, GPR27, GPRC5B, GRIN1, GRM1, GSK3B, GSN, GYG1, GZMA, HAND2, HBP1, HCRTR1, HERC5, HES1, HIPK2, HORMAD1, HOXD4, HSD17B6, HTR3E, HTRA2, IFNA5, IL6, INPP1, INS, IRF1, IRX1, ISL1, ITLN1, KBTBD8, KIF18A, KLF4, KPNB1, KRT14, LAMP3, LAMTOR1, LGALS9, LMOD2, LYN, MAP3K21, MAPK1, MED1, METRN, MFNG, MRPS35, MYOC, MYOD1, NAE1, NCLN, NCOA1, NDUFAF1, NF1, NFIC, NFKBIA, NGFR, NHLRC1, NIPAL3, NPR1, NPR2, NR4A3, NRCAM, NRXN3, NSUN3, NUP153, OR51T1, ORC1, OTC, PBRM1, PCDH10, PDE3B, PDGFD, PDHB, PIAS4, PIGC, PIGZ, PKLR, PLEKHA1, PMAIP1, PML, PNPT1, POU4F1, PPA2, PRKAR2A, PRMT2, PSEN1, PSMC4, PTCD2, PTPRC, PTPRN, PTTG1, RAB9B, RAD23A, RELA, RGCC, RHAG, RHOA, RHOC, RHOF, ROR2, RPL23A, RPL8, RPS6KA3, S100A9, SCARB1, SCG2, SEC22A, SERPINE2, SHISA8, SKIL, SLC25A24, SLC2A1, SMO, SOCS7, SORL1, SOS1, SOX18, SPINK9, SPINT1, SPP1, SRPK3, STC1, STXBP1, SYNGAP1, SYNJ2BP, TGFB1, THRA, TIAM1, TICAM2, TK1, TLR3, TLR4, TMEM161A, TMEM38A, TNP2, TNRC6C, TRPC6, TRPC7, TSG101, UBE2B, UBE2V1, UBQLN1, UGT1A3, UNC93B1, UPF2, VAMP1, VAMP7, VPS35, VWC2, WDR13, WDR48, WNK1, XRCC2, XRN1, ZFX, ZFYVE28, ZNF622, ZP3
Column: bt-30-1-98-supple2.xlsx-GO_BP-Unnamed_561

Genes (221): ABR, ACTG1, ACTR10, ADAM9, ADAMTS1, AGK, AGO2, AGRN, AKAP6, AMPD2, ANAPC1, AP3M1, APEX1, APLN, ATF4, ATP13A1, ATP1A1, ATP1A2, ATP7A, ATRX, BAX, BBS7, BCL2, BDKRB2, BID, BIRC2, BLOC1S3, BMP2, BMP4, BRD7, BST1, BTG1, C1RL, CAMSAP3, CBL, CCK, CCL18, CCL3, CCL7, CCNA2, CCR2, CDC50A, CDH1, CER1, CHIA, CHMP4C, CHORDC1, CLTCL1, CNPPD1, CNTNAP2, COPZ2, CPEB4, CXCL9, DACT1, DDIT4, DDR1, DDR2, DPP7, DRAXIN, EDEM3, EED, EOMES, EPS8L3, FANCL, FERMT1, GDF2, GFI1, GLUD1, GPER1, GPI, GPR21, GRIN2A, GSN, GSTP1, GZMB, H2AZ1, HDAC2, HHEX, HOXD8, HPGD, IFNA6, IFNL1, IL33, IL36B, IL6ST, INAVA, INS, INSR, IRS2, ISLR, ITGA2, KLF15, KRT15, KRT84, LEF1, LIMK1, LIN7A, LIPK, LRP5, LYAR, MAIP1, MAPK3, MBIP, MDM2, MFAP5, MFF, MKKS, MME, MRPS14, MSN, MSX2, MYOD1, MYOG, NCK1, NEUROD2, NFIL3, NFKBIB, NKX6-1, NOP53, NPR2, NRL, NRXN1, NTRK3, OPA1, OR51A4, OVOL1, OXCT1, PDE4B, PDGFRB, PDK1, PDPR, PHPT1, PIGF, PITPNM3, PKM, PMEPA1, PML, POU2F2, POU3F2, PPARD, PPP1R3D, PPP2R2A, PPP5C, PROK2, PSAPL1, PSEN2, PSMC5, PTGES2, PTPN1, PTPRJ, PTX3, PYCARD, RAD23B, RASSF2, RBMS3, RBMX, RDH11, RGPD4, RGS2, RINT1, RNASET2, RNF148, RPL24, RPL9, RPS19, RRN3, RSAD2, S100A12, SELENON, SEMA3B, SEMA6D, SERPINF1, SH3RF1, SHANK3, SHISA2, SIGLEC1, SLC25A12, SLC2A1, SLC9C1, SMAD7, SOX2, SOX4, SOX9, SPA17, SPTA1, SQSTM1, SRC, STXBP2, SYK, SYNPO2L, TAF1, TCTN1, TEAD2, TESC, TH, THRB, TK2, TLR1, TLR4, TMEM14B, TNF, TNFRSF18, TNPO1, TOP1, TRIB3, TRPM8, TSC1, TTBK1, TTC3, TUBA3C, UBQLN1, UFD1, UPF1, UXT, VAMP2, WDR91, WFS1, WNT3, WNT4, YY1, ZC3H11A
Column: bt-30-1-98-supple2.xlsx-GO_BP-Unnamed_562

Genes (221): ABR, ABT1, ACAA1, ACAT1, ACTN4, AFAP1L2, AKAP8L, ANXA2, ARF1, ART4, ATG13, ATG5, ATM, ATP13A3, ATP1A2, ATP2B4, ATP7A, BAX, BBS1, BCL2L1, BDKRB1, BFAR, BMP4, BST2, BUD31, C1QA, CBLB, CCDC62, CCKAR, CCL19, CCL25, CCL8, CCNA1, CDC16, CDC50A, CDK5RAP2, CEP85, CLIC5, CPLANE1, CREB3L1, CROT, CXCR4, DDX46, DNAJC15, DNM3, DROSHA, DUSP22, ELOVL3, ELOVL4, EPB41L5, ESRP1, FAT4, FCRL4, FHOD3, FOXO4, FUOM, GK, GKAP1, GLS2, GLUL, GPER1, GPLD1, GPR31, GREM1, GRIN2B, GRM2, HDAC7, HES1, HIF1A, HOXD9, HPN, HRK, HSD11B2, HSD17B12, IFNA7, IL10, IL36R, IL37, INPP5A, IRAK1, ITGA1, ITGA3, JPH2, KCNK13, KDR, KRT16, LAG3, LHX2, LIPN, LTA, MAGEA3, MAP2K6, MAPK1, MCOLN1, METRN, METTL14, MMP1, MMP28, MOCS3, MSX1, MTHFD1, MUL1, MYOG, NCKAP1L, NEUROG1, NF2, NFIX, NFKBIL1, NHLRC3, NIBAN2, NKD1, NLE1, NODAL, NPFF, NPTN, NR2E1, NRTN, NTN1, NUBP1, NUFIP1, NUMBL, OR51A2, OTUD7B, OXA1L, OXT, PA2G4, PARVB, PCIF1, PDE4D, PDE5A, PDK2, PELO, PICALM, PID1, PIGH, PIPOX, PLA2G1B, POU4F1, PPP1R12A, PPP2CA, PPP2R2B, PRKAA1, PRKAR2B, PRKCA, PRRX1, PSMC6, PTPN6, RAD51, RASL10B, RC3H2, REST, RGS4, RIPK2, RPA1, RPL10, RPL38, RPS27A, RYR1, SAA1, SAMD4B, SERP1, SERPING1, SETD2, SH3PXD2B, SHISA6, SHLD2, SLC25A23, SLC2A2, SLC36A3, SLC39A3, SLC40A1, SLC4A4, SLC9A4, SLC9C2, SMC1A, SNCA, SNX6, SOX3, SPTAN1, SRC, SRD5A1, STRADB, STXBP3, STYXL1, SYN1, SYN3, SYNGAP1, SYT17, TAC1, TAF9, TBK1, TBX21, TCF21, TET1, THBD, TKT, TLR2, TLR7, TLR9, TMEM100, TNR, TP53, TRIM46, TRIM68, TRIM72, TSC2, TUBB2A, TYRO3, UBE2S, UCHL5, USP17L24, USP44, UVSSA, VAV1, VPS4B, WNT2, WT1, YWHAE, ZBTB16, ZC3H12A, ZFX
Column: bt-30-1-98-supple2.xlsx-GO_BP-Unnamed_563

Genes (215): ABCC3, ACACA, ACTB, ACVR1B, ADAM17, ANAPC2, ANXA1, APLN, ARG1, ASPH, ATF1, ATP6V0B, ATP8A2, AVP, BAG4, BCL11B, BCL2L1, BCL9L, BDKRB2, BMI1, BMP5, BRAF, BST1, CALCA, CAMK2N1, CCAR2, CCDC3, CCL11, CCL20, CCNB1, CD84, CDC5L, CDK5R1, CDK5RAP3, CEMIP, CEP290, CEP97, CHMP5, CNPPD1, CNTN2, COASY, COLEC12, CRB2, CRIPTO, CTNNBIP1, CXCL1, CXCL6, CYB5R4, DAZAP2, DNAJC27, DNAJC3, DPH3, DUSP26, ECSIT, ENDOU, EXOSC9, FBXW7, FTHL17, FZD3, GJC2, GNAI2, GOLGA8O, GPAM, GPM6A, GPR32, GPR35, GPRC5B, GRIK5, GRIN2C, GRM3, HADHA, HES7, HFE, HOXD10, HPGDS, HRAS, HSBP1, HSD17B3, HYAL2, IFNA8, IFT122, IL12A, IL36A, ING3, INPP5B, ITGA2, ITGA4, ITGA6, ITGB1BP1, JAM3, KCNK12, KIR2DL4, KRT85, KRTAP24-1, LAMP1, LAT, LIN28B, LPAR4, LTF, MAP2, MECP2, MED28, MMP2, MRPL48, MSTN, MSX2, MTHFR, MUL1, MYOT, NAA10, NADK, NECTIN2, NEDD8, NEUROD1, NF1, NFE2L1, NFE2L2, NFKB1, NHERF1, NKD2, NLRP12, NOS1, NOTCH1, NOX1, NR2C1, NTF3, OXTR, PABPC1, PAK1, PCGF6, PDE5A, PDE7B, PDF, PEBP1, PEX19, PHPT1, PICALM, PIM1, PLA2G7, PLAC8, PLK1, PNPT1, POU3F4, POU4F2, PPARG, PPBP, PPP2R1A, PPP2R2C, PRELID1, PRKCA, PRKCB, PRKCD, PRNP, PRPF19, PSAPL1, PSMD1, PSRC1, PTPN3, PYCARD, RAB11FIP5, RAB34, RAD51C, RBM23, RGS9BP, RHOA, RND2, ROCK2, RPA2, RPL11, RPLP0, RYR2, S100A1, SAG, SEC13, SEMA4C, SH3KBP1, SLC17A7, SLC39A2, SLC39A7, SOD1, SOX9, SPTB, SREBF1, STIM1, SYBU, SYN2, TAC1, TAF9B, TLR4, TLR5, TLR9, TM7SF2, TNF, TNFSF10, TP53BP1, TPR, TREM2, TRIM24, TRIM27, TSPO, TTK, TYROBP, UBR7, USP17L5, VAV2, VENTX, VWC2, WEE2, WNT16, WNT3, XCL1, YWHAH, YY1, ZNF649, ZP3
Column: bt-30-1-98-supple2.xlsx-GO_BP-Unnamed_564

Genes (226): ACTC1, ACTN2, ADAMTS1, ADIPOQ, AGRN, AIFM1, AKAP8L, AKIRIN2, ANXA1, ANXA2, APPL1, APPL2, ARG2, ARHGAP35, ARHGEF16, ATOX1, ATP11C, ATP1A2, ATP1A3, ATP6V1G2, ATP7B, ATRIP, B2M, BBS2, BCL2L2, BECN1, BPIFA1, BTNL2, C5AR2, CA2, CALB1, CALCA, CAMK2A, CCL13, CCL21, CCR10, CDC7, CDK1, CEACAM1, CENPW, CFLAR, CSDE1, CTSA, CX3CL1, CXCL14, CXCL2, DIMT1, DIXDC1, DLL4, DNAJC1, DOK7, EEF2K, EPC1, EXOSC10, EZR, FCAMR, FERRY3, FEZ2, GDF9, GEMIN4, GHRL, GINS2, GK2, GLG1, GNG3, GRIN1, GRIN2D, GRM1, GRM4, H2AC19, HADH, HAUS8, HBA1, HERC2, HGF, HLCS, HNF1A, HOXD13, HRG, HSD17B11, HSD17B2, HSF1, IFNA10, IGL, IL12B, IL33R, INKA1, INPP5D, IRAK2, ITGA2B, ITGB5, KDM2B, KIAA1586, KIT, KRTAP27-1, LARS1, LAT, LBP, LRFN3, LRRC4C, LYAR, LYN, MAP4K2, MAP4K3, MAPT, MBD3L4, MED1, MEN1, MLH3, MMP3, MMP8, MRPL44, MRPS23, MT-ATP6, MTHFR, MYC, MYT1, NAP1L2, NDNF, NFATC4, NKX6-1, NOS2, NOTCH4, NR2C2, NSG1, NTF4, NUF2, OPRD1, OR2T2, P2RX1, P4HTM, PAFAH1B1, PANK1, PCID2, PDCD1, PDHX, PER3, PEX2, PF4, PGAP2, PKN1, PLEKHO2, PMCH, POU4F2, PPARA, PRKCB, PRKCH, PROS1, PRTG, PSMC2, PSMD2, PTCD2, PTEN, PTPA, PTPRC, RAD51B, RBM19, RFWD3, RIC3, RIPK1, RIT2, RPA3, RPL12, RPS3, RYR1, RYR3, S100A8, SASH3, SCARA3, SERPINA7, SKI, SLC2A8, SLC39A10, SLC6A3, SMAD1, SNX10, SOX10, SPP1, SPTBN1, SQSTM1, SRCIN1, SRMS, SSH1, SSH3, STIL, STMN4, SUPT6H, SYNJ2BP, SYP, SYPL2, SYT1, TBK1, TCAF2, TCTN1, TEK, THRSP, TIMELESS, TLCD3B, TLR5, TMPRSS13, TNF, TNFRSF19, TNFRSF1A, TNFSF13, TONSL, TPD52L1, TRABD2B, TRIB3, TRIM27, TSPAN6, TUBG1, TWIST1, UBA52, URI1, USF1, USP27X, VNN1, VPS13D, WNK4, WNT3A, WNT5A, XCL1, ZDHHC3, ZFP36L1, ZFX, ZP3
Column: bt-30-1-98-supple2.xlsx-GO_BP-Unnamed_565

Paper: PMC8724844 (part 108 of 138)
